Source: Rummagene, which extracts columns of genes from supplementary tables. Genes are given as human symbols even where the study used another organism, and not in the table's order.

Genes (274): AANAT, ABCF1, ABHD17C, ACOT11, ACSL5, ACSL6, ADGRA1, AFF2, AIPL1, AKR1E2, ALPK2, AOC3, API5, APOD, ARHGAP19, ARHGAP31, ARHGAP32, ARHGEF10, ARHGEF39, ARID3B, ARSD, ARSI, ASXL1, ATG16L1, ATN1, ATP9A, BAK1, BBS5, BLTP3A, BRWD3, C2CD4A, CABP7, CACNG8, CALHM2, CAMSAP1, CARHSP1, CASTOR2, CBLN4, CBX2, CBX6, CCN6, CCND2, CCR9, CDK5RAP3, CDRT15, CHID1, CHST2, CKAP2, CLEC17A, CLOCK, CLU, COBLL1, COL6A3, CREB1, CSF2RB, DCAF4, DEDD, DELE1, DKK3, DMXL1, DNAI2, DNAJC7, DNAJC8, DPY19L4, DRC9, DSE, DZIP3, EDARADD, EEA1, EMC2, ESM1, F2RL2, FAM227A, FAM90A1, FANCI, FANCM, FBXO5, FSD1L, FSTL1, GALNT17, GLUD1, GOPC, GPAT4, GPC1, GPER1, GPR17, GPR22, GRM5, GTF2A1, GZF1, GZMH, HMCN2, HNRNPC, HOXB6, HPS4, HSP90AB1, IFT140, IFT54, IGF1R, IGSF11, IL16, IL6R, INPP4A, INTS12, ITGA2, ITGB6, KATNAL1, KCNA1, KIF1B, KLF1, KLK10, KMT2C, KRT32, LAMA2, LMTK2, LOXL2, LYRM2, MAFK, MAN1A2, MAPKAPK5, MLEC, MRPL46, MRPS33, MSRB2, MYCBP2, MYH6, MYO5A, MYT1L, NBAS, NEB, NENF, NFKBIZ, NKAIN1, NLGN2, NOS1, NR2F1, NSD1, NSD3, NUAK1, NUP54, OLFM1, OTOG, OXNAD1, PAG1, PAK3, PAQR4, PAQR8, PARD3, PCDH12, PCM1, PDE1C, PDLIM5, PEX26, PGRMC1, PHF21B, PHF3, PIAS1, PKHD1L1, PKM, PLXDC2, POLA1, PPARA, PRDM2, PRKX, PSMA1, PTPRF, RAB11FIP2, RAD51AP2, RAF1, RBM38, RBM43, RBMS3, RELT, RGS12, RORC, RPE65, RPGR, RPTN, RREB1, SACK1G, SAMD5, SCAF8, SCAMP4, SCHIP1, SDR42E1, SENP2, SETD7, SETDB2, SETX, SGO1, SH3PXD2B, SHANK1, SHROOM3, SIX4, SLAMF8, SLC24A1, SLC26A4, SLC35B4, SLC35F6, SLC6A20, SLC7A11, SLIT1, SNRK, SNX27, SORT1, SPATA22, SPIRE2, SPPL3, SPTAN1, SPTBN4, SRF, SRGAP1, SRR, ST6GAL1, ST8SIA1, STK10, STMN3, SUGT1, SYT11, SZT2, TGM5, THG1L, THSD7A, TMEM222, TMEM41A, TMEM79, TMPRSS4, TNC, TNFRSF10B, TOPORS, TRABD, TRAF3IP2, TRARG1, TRIM44, TRIM52, TTBK1, TTC19, TTN, TUT4, UBE2B, UBR2, UGGT1, UGT1A4, UHRF2, USP12, VGLL3, VIM, VPS13C, VTI1A, WDR86, WDR89, WDR91, WEE2, WFDC1, WIPF2, XPO4, ZBTB37, ZBTB48, ZC3H12C, ZDHHC13, ZNF107, ZNF136, ZNF146, ZNF148, ZNF16, ZNF160, ZNF300, ZNF322, ZNF34, ZNF440, ZNF497, ZNF654, ZNF667, ZSCAN2
Column: elife-27860-supp6.xlsx-PXD003431_RAW_MS_OUTPUT-Gene; elife-27860-supp6.xlsx-Detected_alternative_proteins-Gene
Caption: data using our alternative protein sequence database to detect alternative proteins in this interactome (**Supplementary file 6**)  383 alternative proteins detected by mass spectrometry in the interactome of 118 zinc finger proteins.Sheet 1: MS identification parameters; sheet 2: raw MS output; sheet 3: list of detected alternative proteins

Genes (47): ADAM29, ATP1A4, BEST1, CFAP410, CORO6, CYP3A7-CYP3A51P, DCAF1, EMILIN3, HSF4, IGSF23, ISYNA1, ITPRIP, KMT5C, LOC101060341, LUZP4, MUC19, NBPF26, NOP16, OGT, P2RX2, PDPR, PIH1D1, PTGES2, SACS, SLC25A29, SLC35D1, SLC45A2, SLC9D1, SMPD2, SPAG16, TCEAL4, TLR10, TMEM217, TSPAN32, UBAP2, VPS33B, ZCWPW2, ZNF219, ZNF324, ZNF577, ZNF586, ZNF594, ZNF717, ZNF765, ZNF780A, ZNF780B, ZNF789
Column: elife-27860-supp5.xlsx-Sheet1-Gene_altORF-CDS_pair
Caption: them, 20 (0.00054%) alternative proteins have identical InterPro signatures with their respective reference proteins (**Supplementary file 5**)  100 alternative proteins with 25% to 100% identity and 10% to 100% overlap with their reference protein pairs.Sheet 1: BlastP output and protein domains

Genes (12): ATP1A4, BEST1, OGT, P2RX2, SLC45A2, SMPD2, TMEM217, VPS33B, ZNF594, ZNF717, ZNF765, ZNF780A
Column: elife-27860-supp5.xlsx-Sheet2-gene_alt; elife-27860-supp5.xlsx-Sheet2-gene_ref

Genes (181): AARS2, ACLY, ACSL6, AFF3, AHI1, ANKFY1, ARHGEF9, ARID5B, ARMC2, ATAD2B, ATP1A3, ATXN3, BCL11B, C1GALT1, CACNA1E, CACTIN, CALN1, CAMSAP2, CAPN2, CCT3, CDC27, CDK19, CDKN2C, CEP152, CFLAR, CHMP1B, CIAO1, CLEC2D, CLMN, CLSTN1, COBL, COL11A2, COL14A1, CREM, CRX, CTTN, CYGB, CYP4B1, CYP4F2, DDX21, DNAH14, DOCK11, DOCK5, DST, DVL3, EDARADD, EFHB, ELMO2, ESM1, ETS1, EXOC7, FASTKD2, FER1L5, FGF21, FHL2, FOXH1, FOXL1, FPGT, FRYL, GAPT, GAREM2, GARIN6, GATA3, GEMIN4, GLI1, GNA13, GPRC5A, GTPBP10, GUCY1A1, HS6ST3, HTATIP2, IFT88, IQCF5, ISLR2, ITGA10, JCAD, KAT2A, KCNK9, KIF13B, KIF15, KIF20A, KLHL29, KMT5B, KSR2, LACTB, LIMA1, LRRK1, MALRD1, MLLT6, MMGT1, MND1, MOV10, MPPED1, MTLN, MYH8, NAPEPLD, NDUFB11, NEURL1, NIPSNAP1, NKPD1, NOVA2, NUDCD3, OCIAD1, PAPOLG, PARP3, PARP4, PDCD2, PDK3, PEG3, PGM2, PHACTR2, PHF12, PPP2R3B, PRKCG, PRKG2, PRR3, PSG6, PTK6, RALGAPA1, RAPH1, RBFOX3, RELCH, RGL1, RGS12, RIC3, RIOX2, RPA2, RTBDN, SCN7A, SEL1L3, SENP1, SEPTIN9, SETD5, SGK2, SH2B1, SH3RF3, SLC12A7, SLC25A24, SLC35A4, SLC35C1, SLC35E2B, SMG5, SMG7, SMURF1, SPAST, SPATS2L, SPRED3, SPTAN1, SRSF6, STAB2, STIP1, SVIL, SYCP1, SYNJ2, TAP2, TEX2, TM7SF2, TMEM45A, TNRC18, TNXB, TRIM46, TRPM7, TTN, UNC119B, UNC13A, USF2, UTP4, VILL, VTA1, WDHD1, WDR37, WDR87, YIPF1, ZMYND8, ZNF133, ZNF354C, ZNF512B, ZNF652, ZNF808, ZNF84, ZNF879
Column: elife-27860-supp3.xlsx-Detected_alternative_proteins-Unnamed_1
Caption: by the epidermal growth factor, and others are specifically phosphorylated during mitosis (Figure 6; **Supplementary file 3**)  List of phosphopeptides

Genes (27): ZNF117, ZNF138, ZNF208, ZNF257, ZNF28, ZNF322, ZNF417, ZNF419, ZNF439, ZNF440, ZNF468, ZNF587, ZNF594, ZNF701, ZNF708, ZNF717, ZNF761, ZNF763, ZNF765, ZNF780A, ZNF808, ZNF813, ZNF814, ZNF827, ZNF844, ZNF845, ZNF99
Column: elife-27860-supp4.xlsx-Alt_ZNF-Gene_name
Caption: The consensus TGEK linker is present 46 times in 31 alternative zinc finger proteins (**Supplementary file 4**)  Linker sequences separating adjacent zinc finger motifs

Genes (17): PRPF31, ZNF322, ZNF417, ZNF439, ZNF440, ZNF587, ZNF721, ZNF761, ZNF763, ZNF765, ZNF780A, ZNF808, ZNF813, ZNF816, ZNF844, ZNF845, ZSCAN31
Column: elife-27860.nxml--Gene
Caption: 10a. Eighteen of these (17.8%) were detected in public proteomic and ribosome profiling datasets (**Table 2**)  Alternative zinc finger proteins detected by mass spectrometry (MS) and ribosome profiling (RP)RP11ZNF761ZNF816ZSCAN31ZNF808ZNF780AZNF440ZNF763ZNF439ZNF844ZNF322ZFP91-CNTFINO80B-WBP1ZNF721ZNF845ZNF765ZNF813ZNF587ZNF417

Genes (959): A1CF, AARS1, ABCA1, ABCD3, ABCE1, ABCF1, ABCG8, ABI1, ABI2, ABL1, ABL2, ABLIM2, ABLIM3, ACACA, ACAD11, ACADVL, ACAT2, ACE2, ACO2, ACSS1, ACTN1, ACTR3B, ADAM12, ADAM22, ADAM9, ADAMTS12, ADAMTS18, ADAMTS2, ADAMTS3, ADAMTS6, ADAMTS9, ADCY3, ADCY8, ADGRB3, ADGRL1, ADGRL3, ADRA1D, AGAP1, AGAP3, AGBL5, AGO1, AGO2, AHCY, AHCYL2, AIG1, AJUBA, AKT3, ALAS1, ALDH4A1, ALDH7A1, ALG9, AMBRA1, AMOTL2, AMPD2, AMPD3, AMT, ANAPC2, ANK3, ANKFN1, ANKIB1, ANKRD11, ANKRD52, AP2S1, AP3D1, AP3M2, APC, APEH, API5, APLP2, APPL2, AREL1, ARF3, ARFGEF1, ARHGAP10, ARHGAP12, ARHGEF17, ARID1A, ARID2, ARIH1, ARL2BP, ARPC1B, ARRB2, ARRDC3, ASAP1, ASAP2, ASIC1, ASIC2, ATG101, ATG13, ATG3, ATG9A, ATMIN, ATP2A1, ATP2A2, ATP2B3, ATP5F1A, ATP5F1B, ATP6V1B2, ATP7A, ATRN, AXIN2, B3GLCT, BACH2, BECN1, BICD2, BIRC6, BLTP1, BMP4, BMP5, BOC, BOP1, BRCC3, BRINP1, BRMS1L, BSX, BTBD10, BTBD7, BUD31, C12orf57, CABIN1, CACHD1, CACNA1D, CACNA1S, CACNA2D1, CACNA2D2, CACNB1, CACNB2, CACNB4, CACNG2, CADPS, CALB2, CAMTA1, CAPN15, CARD11, CASD1, CASK, CAT, CCAR1, CCNT2, CCZ1, CDADC1, CDC16, CDC40, CDC5L, CDC73, CDCA7L, CDCP2, CDK17, CDKL5, CDS2, CELF3, CELF5, CELSR3, CHAF1A, CHD3, CHD4, CHD5, CHIC1, CHN2, CHRNA3, CHRNB2, CHSY1, CISD1, CKAP5, CLASP1, CLASRP, CLCN6, CLEC19A, CLGN, CLIP1, CLOCK, CLSTN2, CLTC, CLUH, CMTR1, CNOT1, CNOT4, COL11A2, COL1A1, COL2A1, COL9A1, COPS2, CPN1, CPNE7, CPSF3, CRAT, CRIM1, CRNKL1, CRY2, CRYBA1, CSAD, CSF1R, CSK, CSMD3, CSNK1G2, CSNK1G3, CSRNP2, CSRP2, CSTF1, CSTF3, CTDSP1, CTNNA2, CTR9, CUX1, CYFIP2, CYP19A1, DAB1, DACT1, DAZAP1, DBH, DBNL, DCAF11, DDR1, DDX42, DEDD2, DENND5A, DET1, DGKI, DHCR7, DHX16, DHX38, DHX9, DIP2A, DLG3, DLGAP2, DLGAP3, DLST, DMBT1, DMD, DMXL2, DNAAF9, DNAH10, DNAH2, DNAH7, DNAH9, DNAJA2, DNMT3B, DOCK10, DOCK5, DPF2, DPP3, DPY19L3, DPYSL2, DRGX, DRP2, DSCAM, DSE, DTNB, DUS1L, DVL3, DYNC1H1, DYRK1A, EBF1, EBF3, ECE1, EDIL3, EDRF1, EEF1A1, EHMT1, EIF2B5, EIF2S3, EIF3L, EIF4A3, EIF4E2, EIF4G2, EIF4G3, EIF5, ELOVL5, ELOVL7, EML1, EML3, EML5, ENO1, ENPP2, EPB41L4B, EPC1, EPC2, EPHA2, EPHA3, EPHA7, EPHB2, ERBB4, ERCC3, ERGIC3, ESR2, ETV1, EVI5, EVL, EXOC6, EXOC6B, EXOC7, EXT1, EYA4, FAM193A, FAM199X, FAM20B, FAM219A, FARSA, FASN, FAT1, FAT4, FBN2, FBXO11, FBXO8, FGF13, FGF20, FGG, FHL2, FKBP2, FLNC, FLRT1, FOXJ1, FOXJ3, FOXO1, FRAS1, FREM2, FRY, FSTL1, FURIN, GABBR1, GABRA1, GAD1, GALNT1, GALNT12, GALNT2, GAPDH, GCDH, GGPS1, GIT1, GJA1, GK, GLCCI1, GLCE, GLDC, GLI2, GLUD1, GMEB2, GNB2, GPM6B, GPR158, GPT2, GRAMD1B, GREB1L, GRHL2, GRIA1, GRIA4, GRIK5, GRIN1, GRIN2C, GRM5, GUCY1B1, GULP1, HACD2, HAPLN1, HDAC4, HDAC5, HDLBP, HEATR5B, HECTD1, HECTD4, HECW2, HERC1, HERC2, HERC4, HGS, HID1, HIVEP1, HIVEP2, HK1, HK2, HLX, HMCN1, HMGCR, HNRNPU, HOXB8, HRAS, HSDL2, HSP90B1, HSPA8, HUWE1, IDE, IDH3A, IFT172, IFT56, IFT88, IGSF9B, IKBKB, IKZF1, ING4, INO80, INSR, INTS9, IQSEC1, IRF8, ISY1-RAB43, ITCH, ITGB2, ITGB4, ITGB5, ITGBL1, ITPR1, JADE1, JARID2, JUP, KALRN, KAT8, KCNA2, KCNAB2, KCND2, KCNH2, KCNH3, KCNIP4, KCNMA1, KCNQ1, KCTD7, KDM1A, KDM2A, KDM2B, KDM3B, KDM6A, KDM7A, KIAA0232, KIAA0930, KIF11, KIF1A, KIF5A, KIF5B, KIF7, KLC1, KLHDC10, KLHL14, KLHL29, KLHL3, KPNA6, KPNB1, L3MBTL1, LAMA1, LAMA5, LAMB1, LAMC1, LDB1, LHX5, LIG3, LIMK2, LLGL2, LMAN1, LPAR1, LPIN1, LRP1, LRP10, LRP12, LRP1B, LRP2, LRP3, LRRC8C, LTBP1, LYST, MACF1, MAGI1, MAGT1, MAOA, MAP4K3, MAPK10, MAPK11, MAPKAP1, MAPKBP1, MARCHF2, MARK4, MAST3, MAX, MBTD1, MCM3, MCM5, MCM8, MCTP1, MED16, MEGF11, MEGF8, MESD, METTL5, MFN2, MID2, MIEF1, MINK1, MIPEP, MLLT10, MMP2, MON2, MOSMO, MTA3, MTHFD1, MTOR, MTREX, MVP, MYCBP2, MYH10, MYH11, MYMK, MYO15A, MYO18A, MYO1B, MYO1E, MYO5B, MYO7A, MYO9A, MYOF, MYOZ2, NAA10, NAA25, NADK2, NARS1, NATD1, NAV3, NBAS, NBEA, NCAN, NCOR2, NCS1, NDRG3, NEB, NEDD4L, NETO1, NEURL1, NEURL4, NF1, NFATC2, NFIA, NFIX, NISCH, NLGN3, NLGN4X, NMNAT2, NOTCH1, NOTUM, NPLOC4, NR2F2, NR3C2, NR6A1, NRXN1, NRXN2, NRXN3, NSF, NSMAF, NTRK3, NUAK1, NUCB1, NUP98, OGT, OLA1, OLFML2A, OPN1LW, OSBPL3, OTOF, PABPC1, PACS1, PAIP2B, PALLD, PANK4, PAQR5, PATL1, PAXBP1, PBRM1, PBX1, PBX3, PC, PCDH1, PCDH10, PCDH17, PCDH7, PCMTD2, PCNX3, PCSK1, PCSK7, PCYT1A, PCYT1B, PCYT2, PDE10A, PDE1A, PDE1C, PDE4A, PDE4B, PDE5A, PDHA1, PDHB, PDIA4, PDP1, PDPR, PDZRN3, PEPD, PER2, PGAM5, PHAF1, PHF1, PHF2, PHF21A, PHKA1, PHKA2, PHKB, PI4K2A, PI4KA, PIAS1, PIK3C2B, PIK3R3, PIKFYVE, PITPNA, PKHD1L1, PKM, PLCB3, PLCE1, PLCL2, PLEKHM2, PLEKHM3, PLK2, PLPP1, PLXNA2, PLXNA4, PNISR, PNPLA6, POFUT4, POLA1, POLE, POLR2A, POLR2G, POMGNT1, POP4, POR, PPA1, PPIL4, PPIP5K2, PPM1G, PPM1K, PPM1L, PPP1CA, PPP2CA, PPP2R1A, PPP2R3A, PPP2R3B, PPP3CA, PPP4C, PPP4R3A, PPP5C, PPP6C, PPP6R2, PPP6R3, PRDM11, PRDM15, PRDM5, PREP, PREX1, PREX2, PRKAA1, PRKACB, PRKCA, PRKCD, PRKCSH, PRKDC, PROKR1, PROX1, PRPF38A, PRPF4, PRPF40A, PRPF6, PRPF8, PRR35, PRR5, PRRC2B, PSD2, PSMC3, PSMC4, PSMC5, PTER, PTGS2, PTH1R, PTPN11, PTPN4, PTPRF, PTPRK, PUM1, PYGB, RAB33A, RAB35, RAB6A, RAB8B, RABGAP1, RABGAP1L, RABGEF1, RACK1, RAG1, RALGAPA2, RAPGEF4, RARG, RASL11A, RASSF1, RB1CC1, RBM15B, RBM19, RBM22, RC3H1, RC3H2, RCC1, RELCH, REPS1, REV1, RGS6, RGS7, RGS7BP, RHBDF1, RIOK3, RND2, RNF180, RNF220, RNF41, ROBO1, ROR2, RPAP2, RPL10, RPL3, RPS6KA2, RRAD, RSPH3, RUVBL2, RYR2, RYR3, SACS, SALL1, SAMM50, SARDH, SART1, SBF1, SCAF8, SCIN, SCN8A, SCUBE1, SDHA, SDK1, SEC14L2, SEC22B, SEC23A, SEC23B, SEC24C, SEC61A1, SEH1L, SEL1L, SELENON, SEMA3E, SEMA3G, SEMA5A, SESTD1, SETD7, SEZ6, SF3A3, SF3B1, SF3B3, SF3B6, SGMS2, SGSM2, SH3RF1, SHANK3, SHD, SIK2, SIM1, SIRAL1, SLC12A4, SLC12A5, SLC13A1, SLC16A10, SLC18A2, SLC25A5, SLC29A4, SLC35B4, SLC35F1, SLC38A3, SLC44A1, SLC4A2, SLC4A4, SLC6A5, SLC7A14, SLIT1, SLIT3, SLMAP, SMAD4, SMARCC1, SMARCD3, SMARCE1, SMC1A, SMC3, SMO, SMU1, SMURF1, SNAP25, SND1, SNRNP200, SNW1, SNX27, SNX5, SORBS1, SORCS2, SORL1, SOX5, SOX6, SP1, SPARC, SPEN, SPTAN1, SPTB, SPTBN1, SPTLC2, SRCIN1, SRGAP1, SRGAP3, SRPK1, SRPK3, SRRT, ST8SIA1, STAT3, STAT5B, STAU2, STIP1, STRIP1, STT3B, STX1B, STXBP2, SUPT16H, SUPT5H, SUPT6H, SUSD5, SUV39H1, SUZ12, SVEP1, SVOP, TADA3, TAF1, TAOK2, TAT, TBC1D10A, TBR1, TBX3, TBX4, TCF7, TCF7L2, TEAD3, TENM2, TEX2, TGIF1, THBS1, THOC1, THOP1, THSD7A, TIAL1, TK2, TLE3, TLN1, TM9SF3, TMEFF2, TMEM131, TMEM147, TMEM181, TMOD4, TMPRSS6, TNFRSF19, TNIK, TNK2, TNKS, TNPO2, TNRC18, TNRC6A, TNS1, TOP1, TOP2A, TOX2, TRAPPC11, TRAPPC8, TRAPPC9, TREH, TRIM23, TRIM55, TRIO, TRPC1, TRPM3, TRRAP, TSHZ1, TSPAN15, TSPAN3, TTBK1, TTN, TUBA1A, TUBGCP4, TULP4, TWSG1, TXNDC5, TYMS, TYW1, UACA, UAP1, UBA3, UBC, UBE2E3, UBE2N, UBE2O, UBE3A, UBR2, UBR4, UBR5, UBXN7, UNC13B, UNC45A, USF2, USH2A, USO1, USP10, USP3, USP31, USP38, USP43, USP46, USP53, VASH1, VAV2, VCP, VLDLR, VMP1, VPS39, VPS41, VTI1A, WAC, WASHC4, WDR24, WDR47, WDR81, WDTC1, WIF1, WNT10A, WNT9A, XKR4, XPO7, XRN2, YJU2B, YME1L1, YTHDF1, ZAR1, ZBTB18, ZBTB38, ZC3H3, ZC3H7A, ZDHHC5, ZDHHC7, ZEB1, ZEB2, ZFHX4, ZMAT2, ZMIZ1, ZMYND8, ZNF148, ZNF236, ZNF319, ZNF507, ZNF652, ZNF827, ZZEF1
Column: elife-27860-fig3-data1.xlsx-phyloP_1window_5rep_sorted_dist-ref_gene; elife-27860-fig4-data1.xlsx-phyloP_1window_5rep_sorted_dist-ref_gene
Caption: Number of orthologous and co-conserved alternative and reference proteins between H. sapiens and other species (pairwise)

Paper: PMC5703645
